Paper: PMC11409682
Source: Rummagene, which extracts columns of genes from supplementary tables. Genes are given as human symbols even where the study used another organism, and not in the table's order.

Column: 12935_2024_3505_MOESM1_ESM.xlsx-Table_S3-Table_S3_The_upregulated_genes_in_metastatic_tumor_cells
Genes (44): ADM APOE ARF4 ATP6V0E2 C1QBP CHCHD6 CITED4 CLDND1 CNP CTSD EFEMP1 ELF5 ERV3-1 FABP7 FAM162A FTH1 GPM6B GSN IGFBP2 KRT10 LHPP LSR MBP MIA NECTIN4 NENF PCSK1N QDPR QKI RAB5IF RAB7A S100A6 SERP1 SIRT2 SLC2A1 SMS SNRPA SPP1 SRSF7 SYNM UQCRFS1 VEGFA WSB1 ZG16B

Column: 12935_2024_3505_MOESM1_ESM.xlsx-Table_S4-Table_S4_The_genes_of_module_6; 12935_2024_3505_MOESM1_ESM.xlsx-Table_S4-Unnamed_1
Genes (168): ACTG1 ACTN4 ACTR3B APOE APRT ARF1 ARLN ARPC1A ARPC2 ATP5F1B ATP5F1D ATP5F1E ATP5MF ATP5MG ATP5MJ ATP5MK ATP6AP2 ATP6V0E2 ATP6V1F BRI3 C1QBP CCNI CCT4 CD151 CD24 CDK2AP1 CEBPB CHCHD10 CITED4 CNBP COX7B CRABP2 CTNNBIP1 DYNLT1 EBPL ECH1 EFEMP1 EIF3K EIF5A EIF5AL1 EPCAM ERGIC3 FABP7 FAM174C FBL FIS1 FTL FXYD3 GABARAP GLRX5 GNAS GPI GPX4 GRAMD1A GTF3C6 GUK1 H1-10 H3-3A HEBP2 HNRNPA1 HSD17B10 IDH2 IFITM3 IGFBP2 KRT10 KRT7 LAGE3 MAGEA4 MARCKSL1 MDH2 MGP MIA MMP24OS MORF4L1 MRPL57 MRPS12 MYL6 NDUFA1 NDUFA3 NDUFB1 NDUFB11 NDUFB2 NDUFB8 NENF NME4 NUDT19 OAT OST4 PARK7 PCBP1 PCSK1N PDCD5 PDIA3 PDIA4 PDIA6 PERP PFDN4 PGK1 PLD3 POLR2L POP4 PPA1 PPDPF PPIB PPP1CB PPP1R1B PSAP PSMB1 PSMB3 PSMC4 PSMD8 PTGES3 PTMS RAB25 RAC1 RAN RBP1 RCN2 RNF187 ROPN1B RPL17 RPL27 RPS16 RPS27A RTRAF S100A8 SAP18 SERBP1 SERP1 SLC25A3 SLC25A5 SLIRP SMS SNRPD2 SNRPE SNRPF SNRPG SNX3 SPINT2 SPP1 SRP9 SRSF9 SSBP1 SSR4 STMP1 STUB1 TACSTD2 TAX1BP3 TIMM50 TMBIM6 TMED2 TMEM123 TMEM160 TMSB10 TMSB4X TOMM20 TUBA1A TUBA1B TXNDC17 UBA2 UGP2 UQCR11 UQCRFS1 UQCRQ URI1 YBX1 YWHAE ZG16B
